Source: Rummagene, which extracts columns of genes from supplementary tables. Genes are given as human symbols even where the study used another organism, and not in the table's order.

Genes (14): NCAM1, SORCS3, LRRC14, CHRM3, ABCB1, RAI14, FMNL2, NPAS1, LAMA4, ARL6, LRP1B, CD200, ATXN10, SCHIP1
Column: 1471-5945-7-5.nxml--Gene_Name
Caption: Results of TDT and PDT are shown in Table **2**  Results of TDT and PDTCHRM3LRP1BFMNL2ARL6CD200SCHIP1RAI14LAMA4ABCB1LRRC14SORCS3NCAM1HNTNPAS1ATXN10

Paper: PMC2082241
